Source: Rummagene, which extracts columns of genes from supplementary tables. Genes are given as human symbols even where the study used another organism, and not in the table's order.

Genes (5): METTL14, WTAP, METTL16, METTL3, METTL5
Column: 41419_2024_6606_MOESM2_ESM.xlsx-Table_S1-Unnamed_1

Genes (23): GOLGA3, SAMD3, PRSS56, DCUN1D4, MVP, MTHFD2, ILF3, RPL22, CSF2RB, SHROOM3, SYNCRIP, KDM8, PCCB, CYP4A11, HRNR, YTHDF1, DHX9, PC, EIF2AK2, GOLGB1, RCOR1, KRT18, KIAA1549L
Column: 41419_2024_6606_MOESM4_ESM.xlsx-Table_S3-Unnamed_3

Genes (20): MAST1, RCOR1, HRNR, RALGAPA2, ILF3, MTHFD2, NKAIN3, KRT18, KPRP, YTHDF1, PRSS56, CSF2RB, PLEKHG2, GOLGB1, SHROOM3, SYNCRIP, CYP4A11, RPL22, KDM8, KIAA1549L
Column: 41419_2024_6606_MOESM5_ESM.xlsx-Table_S4-Unnamed_3

Genes (50): PSMD6, PCCB, ILF3, PARS2, RIGI, PCCA, ACSS3, YTHDF1, GOLGB1, HERC2, DSG1, ILF2, ADAR, KRT18, AZGP1, SFPQ, CYP4A11, GALNT5, RB1CC1, MCCC2, NUCLEOLIN, PC, PRSS56, MVP, H1-5, TGM3, QKI, RBMS1, NPFFR1, SND1, MTHFD2, DCUN1D4, RCOR1, DHX9, EIF2AK2, CSF2RB, TXN, SYNCRIP, RPL19, ASPH, MAST1, MAP4, UTP4, RPL22, SHROOM3, COL1A1, SPTBN2, NONO, DCD, PFN1
Column: 41419_2024_6606_MOESM6_ESM.xlsx-Table_S5-Unnamed_3

Genes (333): TNS1, IGF2BP1, NUFIP2, RPL13A, RRBP1, NFIX, TOP1, TUBA1C, RPL18, ACTR2, RPS4X, RPS16, CORO1C, PAWR, DCTD, AP2M1, PPP1R9B, RPS7, RPL27A, RBMX, COPA, CHCHD3, CLTC, UBA52, CCDC158, RPLP0, FXR2, MYH10, RSF1, SNRPD2, RTRAF, CTNNB1, ACTN4, TSLIG3A, MYO5A, PPP1CB, RPS24, HNRNPF, HNRNPAB, XRCC5, CFL2, G3BP1, MYO1E, AP2A1, FN1, RPS17, EMD, GRID2, RPL10, PABPC1, RPL5, HNRNPA3, LMNA, CTSA, RPL23A, DEK, SSBP1, MYO1D, IGL, DDX5, SRSF1, PLEC, DDX21, ERH, FLII, PRSS1, SVIL, TMOD3, SPTBN1, THBS1, PSEN1, ACTR3, FAU, PRPF19, DNAJC9, DBN1, ARPC4, EML1, HNRNPK, RPS18, LMO7, RPL4, PARP1, RPS14, RPS28, MYO1B, INA, RPL6, ACTN1, TMOD2, DDX17, SPECC1L, MYH7, RPL30, ACIN1, SYNCRIP, AHNAK, ATP5F1B, NOP56, FLNA, MYO1C, MYH9, NPM1, RPS19, LRRFIP2, MATR3, NUCLEOLIN, DOCK7, RPL18A, SMTN, COPE, RPL8, ADD1, H2AC12, RAI14, CPSF7, ACTA2, RPL37A, CAV1, COPB2, MKI67, RYR1, TMPO, RPL12, TRIOBP, HNRNPA2B1, ARPC2, PDLIM7, ASPH, RPL22, VIM, CRYBG1, SRP14, EWSR1, ARPC3, EIF2S2, RPL17, RPL13, RPS15A, PA2G4, HNRNPA0, TUFM, DDX1, SRSF9, ITPRID2, ATXN2L, XRCC6, ZNF524, ENO1, FLNB, FXR1, RPS3, SSRP1, TAF15, TBL3, RPL24, ATXN2, ALB, RPS10, MYL6B, ILF2, HNRNPH1, ACTG1, DSP, NUMA1, YWHAQ, ATP5F1A, MECP2, MAP4, NES, ARPC1B, MYH8, RPL38, PRRX1, PPP1R12C, RPS2, U2AF2, CORO2B, EIF2S1, RPL11, SPATS2L, RPS9, RPS20, RPL9, COL5A1, PPP1R12A, NONO, H2AZ2, LSM12, SIPA1L3, RPS8, RPS23, GLB1, RPL7, HRNR, INF2, HSPA5, PSPC1, SIPA1L2, PPIB, SFPQ, TUBB6, RPL28, TFG, RPLP1, RPS29, H1-5, PGAM5, SERPINH1, PKM, DHX9, UNC45A, SYNPO, H3-3B, RPLP2, RPL34, THRAP3, PTBP1, HNRNPR, H4C11, MYL1, RPL35, ANXA2, FMR1, NACA, NHP2, IMMT, IGF2BP2, HP1BP3, LUZP1, TUBB4B, CAPRIN1, CPSF6, ATAD3A, LMNB2, CAPZA1, STAU1, SNTB2, MAP1B, UACA, RPL14, POLDIP3, NOP2, NEXN, SUPT16H, SIPA1L1, COL1A1, TWF1, RPS15, ACTBL2, CALD1, GLIPR2, PPP1CC, ELAVL1, HSPA8, MYH14, LIMA1, TPM4, CIRBP, MYL9, RPL23, UPF1, DST, RPL31, TPM1, MYL12A, CKAP5, LARP1, HNRNPL, PRKDC, BCLAF1, RPL26, HNRNPU, RPS11, NOP58, RPL10A, LMNB1, CLTA, YLPM1, RPL19, COL1A2, SPTAN1, G3BP2, LEMD2, IGF2BP3, CKAP4, RPS27, EML4, SNU13, RBM14, MYL6, RPL36A, BANF1, MYO6, RPL7A, HNRNPM, RPS3A, HMGA1, RPS5, PABPC4, RPS13, YBX1, PRDX1, CALM3, SLC25A3, IMPDH2, FLNC, RPS26, DCD, DDX3X, SF1, COL18A1, MPRIP, ZC3HAV1, H1-2, HMGA2, EFHD2, RPS6, HNRNPD, SRSF6, RPL35A, SRRM1, AP2B1, HNRNPA1, RPS25, TCOF1, RBMS1, SRP9, SRSF3, FBL, FAM120A, IFI16, RTCB
Column: 41419_2024_6606_MOESM7_ESM.xlsx-Table_S6-Unnamed_3

Genes (271): MYO6, PDLIM7, IGF2BP3, ACTG1, CKAP5, RPS14, HNRNPAB, CALM3, RPS15, TMOD2, TMPO, RPS27, RPL30, IGF2BP1, FMR1, RPS11, RPL35A, RPS26, HRNR, TCOF1, ALB, ARPC2, ACIN1, RPL10A, RPS2, XRCC5, STAU1, RBM14, U2AF2, ATP5F1A, YBX1, FLNC, COPA, RTCB, MYO1B, CALD1, AHNAK, TFG, RPS6, HNRNPK, MYL9, INA, H2AZ2, BANF1, RPS8, TAF15, ARPC4, HSPA8, SPTAN1, ATXN2, YWHAQ, NPM1, CFL2, SRSF9, ATXN2L, TOP1, SRP9, RPL13, ANXA2, TSLIG3A, UACA, ASPH, MYO1E, ACTR2, NOP2, TUBB4B, MAP4, RPL37A, SVIL, RPL8, MYH14, IMMT, NUFIP2, RPL24, EIF2S2, BCLAF1, ACTA2, RPS25, THRAP3, RPS19, PRDX1, MYL6B, SLC25A3, PABPC4, RPL31, CKAP4, AP2M1, RRBP1, RPL26, RPS29, DDX1, H2AC12, NHP2, ELAVL1, PPP1CB, LSM12, RPS17, RPL27A, CORO1C, RPS13, NOP58, LMNB1, ADD1, RPL6, HNRNPA3, RPLP0, MATR3, PARP1, PPP1CC, ZC3HAV1, NES, DDX21, DDX3X, RPS15A, NEXN, RPL7A, RPL34, UBA52, VIM, RPL17, FXR1, RPS23, FLII, EIF2S1, NUCLEOLIN, DST, CRYBG1, SNRPD2, NONO, RPS3A, PLEC, SUPT16H, PPP1R12A, XRCC6, COPE, LRRFIP2, MYO1D, HNRNPH1, MYO1C, RPL12, MYL1, HP1BP3, PKM, RBMX, HSPA5, H1-2, RPL23, YLPM1, G3BP1, SPATS2L, MYH7, IGL, MAP1B, ILF2, RPS28, PABPC1, RPL18A, MYO5A, HMGA1, FAU, ATAD3A, IGF2BP2, RPL28, HNRNPA1, RPL35, CAV1, TPM4, MYL6, HNRNPU, COPB2, PRRX1, SFPQ, COL5A1, SF1, RPLP2, EFHD2, LMO7, HNRNPD, CLTC, RPS24, LMNA, SPECC1L, RPS20, SYNCRIP, SRP14, SMTN, H4C11, MYH9, RPL14, CAPRIN1, RPS16, PGAM5, RPS7, DSP, MYH10, CCDC158, DHX9, ACTR3, SPTBN1, ERH, TPM1, RPL23A, LMNB2, RPS18, EMD, FN1, RTRAF, RPL9, RPL36A, MYH8, RPL10, MPRIP, RPL13A, DCD, RPS4X, DDX5, FXR2, CLTA, FBL, RAI14, UPF1, RPS3, TRIOBP, FLNA, H1-5, RPL38, CAPZA1, HNRNPR, SRSF1, LUZP1, COL1A1, HMGA2, COL1A2, DBN1, AP2B1, LARP1, RPL18, HNRNPA2B1, LIMA1, EWSR1, RPL7, HNRNPA0, SYNPO, DDX17, RPS5, POLDIP3, RBMS1, RPL22, MYL12A, PAWR, IFI16, SRSF6, RPL4, FLNB, TUBA1C, TUBB, RPS10, HNRNPL, TMOD3, CHCHD3, H3-3B, RPL11, ACTBL2, NOP56, HNRNPM, SSRP1, SERPINH1, IMPDH2, G3BP2, UNC45A, TUBB6
Column: 41419_2024_6606_MOESM8_ESM.xlsx-Table_S7-Unnamed_3

Genes (340): RBM14, TMPO, RPS28, CPSF6, PABPC4, FXR1, LSM12, TUBB6, RPL38, RPS11, DST, DHX9, EML1, MATR3, TAF15, DOCK7, LASP1, SSBP1, RPS10, LMNB1, HNRNPU, IGL, RPL4, YIF1B, DBN1, FLNC, RPS17, RYR1, PPP1R9B, MYO6, PDLIM7, RBMX, SPTBN1, PSEN1, RPS2, MYO1B, ELAVL1, ACTBL2, SSH1, CAPZA1, LUZP1, DDX5, IGF2BP1, RRBP1, FLNA, SPATS2L, U2AF2, PA2G4, PRDX1, RPL24, SKP1, CAV1, RPL23A, DDX21, NES, G3BP1, ATXN2, RPS18, HNRNPA1, H1-5, FAU, DENND2B, GLB1, RPL11, RPS24, PPP1CC, MYH10, LMNB2, LMO7, MAP1B, HNRNPA3, PSPC1, ATAD3A, ALB, NUCLEOLIN, MYL9, TMOD2, RPL26, CLTA, PPP1R12C, RPL12, RPL13, RUVBL2, SNTB2, FMR1, ACTA2, SRSF6, ITPRID2, CKAP4, RPS23, MYO18A, AP2A1, RPS27, SSRP1, IMMT, SRSF3, RPS19, BCLAF1, RPL30, RPL6, MPG, RPL7A, MYH7, MACROH2A1, NHP2, RPS7, IFI16, NONO, ZC3HAV1, RPS13, DYNLL1, CRYBG1, HSPA8, TNS1, FLNB, RPL34, PPP1R12A, H2AC12, RPS8, AP2M1, IGF2BP2, CALM3, H4C11, RPL7, EMD, HNRNPF, RPS9, SYNCRIP, HRNR, PRPF19, RPL18, UTRN, COL1A2, MECP2, SPTAN1, SERPINH1, RPL13A, FXR2, UPF1, XRCC5, RPS20, SIPA1L3, FBL, SRP14, EML4, LARP1, RPS25, TWF1, THRAP3, CFL2, PKM, TRIOBP, CORO2B, CPSF7, CALD1, PPP1CB, RPL18A, CKAP5, SF1, NPM1, RPL35, RPLP0, RSF1, CLTC, IMPDH2, LEMD2, RPS6, EIF2S2, TPM4, ACTR3, UACA, SNU13, RPLP2, HMGA2, ARPC3, SRSF1, LIG3, MYL6, PLEC, IGF2BP3, DDX17, ATP5F1A, MYO5A, MYH8, DDX3X, HNRNPL, RPL35A, MARCKS, POLDIP3, RPL28, RPL22, SFPQ, NEXN, ATP5F1B, ACTN1, CTNNB1, HNRNPD, BANF1, PRRX1, RPL23, ARPC4, XRCC6, RTRAF, CCDC158, RPL36A, EIF2S1, DCTD, SIPA1L2, HSPA5, DEK, RPL27A, MYO10, RPS5, PARP1, ACTN4, AHNAK, RPS26, HNRNPM, ADD1, INA, INF2, SNRPD2, TCOF1, ILF2, YBX1, COL1A1, SUPT16H, NFIX, ZNF524, MYH14, MYO1E, NOP2, RPL14, ARPC1B, RPL9, ERH, ANXA2, RBMS1, LIMA1, COL18A1, PTBP1, TOP1, MKI67, RPL10, TUBB4B, HNRNPAB, GRID2, COPA, HNRNPR, PRKDC, RPL8, CAPRIN1, RPL31, TMOD3, RPS16, DDX1, RPS14, SPECC1L, RPS29, SIPA1L1, MYL1, RPS3A, RPL17, COPB2, RPL10A, RPS4X, DNAJC9, H3-3B, TUBB, CORO1C, TSLIG3A, SUN1, FAM120A, MAP4, AP2B1, ASPH, MVP, CIRBP, RPS3, ACTG1, COL5A1, HNRNPA0, EFHD2, DCD, RPL5, MYL6B, CTSA, MYLK, SMTN, H1-2, RTCB, ATXN2L, TPM1, FN1, HNRNPA2B1, POLR2H, HNRNPK, ACTR2, RAI14, MYH9, UBA52, VIM, HP1BP3, NOP56, DCLK1, NUMA1, SRSF9, LRRFIP2, RPS15, PGAM5, NACA, TUBA1C, CHCHD3, HMGN2, TUFM, HMGA1, PABPC1, SRP9, MYL12A, H2AZ2, MPRIP, PRSS1, NOP58, SNX18, MYO1C, YLPM1, STAU1, PAWR, NUFIP2, ARPC2, G3BP2, EWSR1, RPL37A, HNRNPH1, SYNPO, RPS15A, COPE, SVIL, LMNA, UNC45A
Column: 41419_2024_6606_MOESM9_ESM.xlsx-Table_S8-Unnamed_3

Genes (272): MYH9, PRRX1, CKAP4, SKP1, H2AC12, COPA, CAPZA1, SRSF6, DEK, DOCK7, H1-5, HNRNPM, SIPA1L2, DHX9, LEMD2, MYL1, CLTA, ELAVL1, RPL10A, AHNAK, SRRM1, LUZP1, CFL2, SLC25A3, MYO1C, YIF1B, ACTG1, DDX5, SNU13, GRID2, COL1A1, SRP14, ATP5F1A, HMGA1, CAV1, MAP1B, SRSF1, FN1, LMO7, RPS26, LRRFIP2, CALM3, SRSF9, MYH14, MVP, TPM4, PPP1CB, RPS6, H2AZ2, RPL28, HSPA5, SPATS2L, MAP4, CCDC158, H4C11, RPS14, RPL7A, PLEC, EFHD2, RPL4, ALB, NOP56, DDX17, MYH10, MYO1E, FLNC, ATXN2L, LIMA1, TPM1, ACTN4, LSM12, MYO6, MYO5A, YBX1, RPL35A, SUPT16H, SRP9, POLDIP3, ARPC4, COPB2, HRNR, HNRNPK, H1-2, PKM, PRSS1, FLNB, HNRNPH1, RPS20, RPL17, EMD, RSF1, CHCHD3, PRDX1, ACTA2, BANF1, VIM, UACA, IFI16, G3BP2, RPS17, RPS3, TOP1, RPS18, RPS3A, RRBP1, RPL23, MYH7, PRPF19, G3BP1, EIF2S1, RPL8, PDLIM7, INF2, MYL9, SPTBN1, EWSR1, RPL37A, CKAP5, RPS2, ADD1, TAF15, TRIOBP, ATXN2, SSH1, PARP1, CORO1C, MPRIP, MECP2, PGAM2, EIF2S2, HP1BP3, RPS13, ACTBL2, SIPA1L3, XRCC6, NUCLEOLIN, COL5A1, DCD, CLTC, TMPO, RPL30, LMNB2, RPS16, RPL22, NOP58, RPL24, RPS4X, PPP1CC, TMOD3, IGF2BP3, FMR1, MYO1B, DST, MYL12A, HNRNPA1, RPL35, DDX3X, RBM14, NONO, H3-3B, IMMT, FXR1, PABPC4, NUFIP2, SYNPO, RAI14, SNRPD2, CALD1, NEXN, ACTR3, MYL6, RPL26, ACTR2, LARP1, NPM1, SVIL, SNX18, SSBP1, RPL36A, FLNA, PPP1R9B, RPL7, SSRP1, RPS5, XRCC5, PPP1R12A, FLII, RPS25, STAU1, AP2M1, HNRNPU, HNRNPD, PRKDC, RPLP0, SPECC1L, ARPC1B, HSPA8, U2AF2, RPS27, RPL34, RPL10, NFIX, TCOF1, FXR2, ARPC3, LMNB1, HNRNPA2B1, TMOD2, IGF2BP2, ERH, RPS23, RPL38, FAU, RPL18A, PGAM5, RBMX, IGL, RPS7, RTCB, TUBA1C, DYNLL1, IMPDH2, HNRNPA0, RPS8, TUBB4B, RPL31, RPS15A, RPL6, RPS11, ATAD3A, RPL13, COL1A2, ACTN1, RPL11, AP2B1, RPS10, DDX1, SFPQ, MATR3, MYH8, TUBB, MYO18A, MYO1D, PABPC1, RPS19, IGF2BP1, ANXA2, RPL9, INA, RBMS1, RPS15, TNS1, SPTAN1, RPL14, ITPRID2, ILF2, RPL12, UBA52, BCLAF1, NES, RPL23A, ARPC2, MYL6B, HMGA2, ASPH, DBN1, RPLP2, THRAP3, FBL, LMNA, RPS29, TUBB6
Column: 41419_2024_6606_MOESM10_ESM.xlsx-Table_S9-Unnamed_3

Genes (125): RPS4X, BCLAF1, MACF1, CSRP1, CALD1, RPL9, RPL24, EML4, SRRM2, PRRC2C, SRPRB, COL1A2, AP2S1, TUBA8, AP2A1, RPS3A, INF2, HNRNPA1, YBX3, EWSR1, CAPRIN1, RPL30, XRCC5, IFI16, CAPZA1, HRNR, PTBP1, ZC3HAV1, TAF15, LRRFIP2, SF1, RPL7A, PPP1R12A, RAI14, THBS1, RPL31, H1-0, RPL10, H1-4, RPL32, PTPRB, RPL28, CAVIN1, SRRM1, RPS3, ATXN3, RRBP1, LIMA1, ALB, ATXN2, THRAP3, AFF4, CHD2, RPL23, H1-5, SPECC1L, ATXN2L, COL3A1, PALM2AKAP2, ACTR3, PLEC, H1-10, CTNNB1, CKAP4, OTUD4, SFPQ, CORO1C, SRP72, NUFIP2, RPS14, ZC3H18, MAP4K4, LMNA, DDX17, FAM120A, TMPO, ARID5B, BMP2K, YBX1, MAP4, TOP2A, RPL17, NES, RPL13, NUCLEOLIN, RPS25, ABCF1, RPL29, RPS19, RPS9, EPN1, NONO, AHNAK, FIP1L1, MXRA5, DST, RCOR1, RPL34, ZC2HC1A, NEXN, RPL37, PABPC1, PDLIM5, SEC16A, FLNA, LMO7, VIM, PHF6, ARAP2, ZFR, H4C8, RYR2, HMGA1, RPL4, TCOF1, DNTTIP2, FMR1, ACTB, TJP2, MAP1B, ASPH, COL1A1, RPLP2, FN1, RPLP0
Column: 41419_2024_6606_MOESM11_ESM.xlsx-Table_S10-Unnamed_3

Genes (25): PTPRB, EML4, HCFC2, RCOR1, FBXO43, RPS19, PRSS1, TJP2, ALB, FLG2, CCDC142, RPS18, RPL34, HRNR, DSG1, H1-4, FN1, AP2S1, TCOF1, RRBP1, ACTB, VIM, PLEC, H1-5, SRRM2
Column: 41419_2024_6606_MOESM12_ESM.xlsx-Table_S11-Unnamed_3

Paper: PMC10954657
